Paper: PMC10691550 (part 1 of 3)
Source: Rummagene, which extracts columns of genes from supplementary tables. Genes are given as human symbols even where the study used another organism, and not in the table's order.

Column: Supplemental_Tables.xlsx-Table_S13-Table_S13_Occurrence_of_up-regulated_differentially_expressed_genes_DEGs_at_different_timepoints_of_the_rumen_tissues_of_sheep
Caption: d42, d49, d56, and d90 was dissected from sheep and goats (Supplemental Fig. S1A; **Supplemental Table S1**)
Genes (1984): GNG11 COX11 HPF1 TPR UQCR10 CORO1A RAB2A SSBP4 TTC21B TASOR ATP5PO CSNK1G3 RBM25 COLEC12 DAPL1 PMEPA1 SRP72 MYL6B SMC6 MEIS2 RPL37A RSPO3 ARL4A DOCK10 MAP1B CAVIN3 TCF21 TMED4 HNRNPK DYNLT3 HSF2 ZSWIM6 ANXA1 VPS26A RAB34 DDX31 PSMD13 NPDC1 ISG15 CKAP4 DNAJC9 FBP2 VCP TFF3 ACP5 KRT5 ARPC3 KLF2 AACS UACA SLIRP ACSF2 TPX2 HDAC2 ATP5F1A XTBD1 LIMA1 ADGRL2 PCBP2 PTPRD HADHA SERP1 TES ACTB RPL35 BRI3 TRMT10C CWC27 MAP1A FBP1 MT-CO2 SNX6 PDZD11 ERH SSR2 CD63 ETFDH IRX3 GJC1 PTMA HNRNPA2B1 DUSP12 LRPAP1 RPLP0 MRPL51 CREM FER RIGI POLB RPL7A EIF3A RTN4 EIF5B HSP90B1 ACSL3 KDM5A CST3 MYCBP2 CDC7 COX6B2 OLFML2A NDUFB9 EIF5 MYH9 NOL7 PPM1G GOLIM4 ADH5 TCEA2 ARL3 SRBD1 KLF11 CAVIN1 RGMB AKR1A1 ARPC5 HSP90AA1 CAV2 MSH2 ADAMTS1 ZNF580 PAXBP1 TUT4 ECM1 HS3ST6 KGD4 PSPC1 ESF1 ARCN1 RPL31 IPO8 ATAD2 IWS1 MT-ND6 PIK3C2G TMEM126A MTX1 CXCL14 GLRX NDUFC2 TUBA1A RGCC PSMG1 NDUFS8 DECR1 TMEM88 PLPP1 WFDC2 SEPTIN7 NFIX HEATR6 ATF4 DTNBP1 MRPL37 VKORC1 ACTR10 XRN1 GLG1 GLT8D1 YY1 APOOL PRPF40A TKT KHSRP AMACR NDUFS7 ZBTB10 PAM CHEK1 VIRMA TSPYL1 GPX1 DHX36 ARHGAP29 TMEM45B MPC2 CHRAC1 PLAC9 RAB14 TRIR SDE2 EPAS1 MDH1 ATF7IP PDLIM3 ECRG4 MCEE N4BP1 CNN1 NDUFA6 DCN ADAMTS2 SNRNP200 RASIP1 LAMB1 EXOC5 SCAF11 ANXA6 RTF1 SSR4 PAFAH1B3 NDUFV3 UQCRC2 PSMD1 SUMO1 ATP6V0B HNRNPA3 P3H3 CITED2 ILKAP FCGRT COA5 YTHDC1 SCRG1 QDPR ARL13B YWHAG RABAC1 ZNF608 PSMD2 THBS4 TAPBP APRT NDUFAB1 NES COXFA4L3 TST SLC67A1 ZNF326 ATP1B1 ARGLU1 PHB1 FNDC3B HNRNPA1 AZIN1 ARPC5L PCDHGC3 CLCA2 CYC1 COPB1 PLEKHA3 SYNE2 LRRCC1 SDF2 SMARCD3 DDX1 LRIG1 MRPS18C HP1BP3 ABCB6 NAA38 PMP22 SIVA1 CA1 RRBP1 CCDC167 TCF7L1 HSPA4L LOXL1 SVIL DKC1 ANXA2 TSPAN3 OSBPL8 SNRNP70 MPZL1 PSMD12 HSPB1 MYO6 CNOT10 RPS2 ILF3 MX1 WIPI2 MMP23B NICOL1 GNB1L SELENOW NONO NDUFA10 NSD1 G3BP2 PPIA GDI2 ATP5F1B BAZ1B C11orf58 APOE KDM1A SWAP70 SRSF7 THUMPD1 QKI BANF1 RPL11 COL16A1 CHCHD5 PYGL EIPR1 SRRM2 PCBD1 SUCLG1 TGFBR3 COL6A3 TGFB2 NAA20 KLF10 NDUFV2 TMEM238 PSIP1 RACK1 TFAM KIDINS220 GSTK1 NME2 PDE5A DDOST LMNA FUS GNAS CTSC SEPTIN11 CENPS C1QBP BAZ1A SVEP1 FBXO33 ZEB1 PBDC1 PCDH18 DNAJC21 SOX4 NOL11 JUNB UGT1A1 HOXA7 CXADR CREBZF CD93 H1-4 PRDX2 MRPL12 SON TRAP1 CKS2 ARHGAP42 TCOF1 EDNRA DLK1 RHOD TLN2 AP1M2 SNRPN CHD1 TAF7 UBAP2L DSC2 MRPL11 BLTP1 EIF3D SPON2 PFDN5 SLC39A10 EFR3A IGFBP3 PCOLCE MACROH2A1 PTPRA PHACTR2 TAP1 KRTCAP2 PRDX6 DUSP6 GSPT2 KIF20B ZMYM4 HSPA1A PIGP SRRM1 CYP26A1 PSD3 THRA HERC2 FSTL1 YWHAB EHBP1 COX7A1 RERE IGF2R BUB3 CCL14 MYL6 NUCKS1 H2AZ1 RBPMS DTYMK ADAMTS19 KNOP1 KRR1 TIMP2 ZNF512 ID2 RHOA RPL29 LYPD3 ITGA6 EGFR UBB HSD17B10 IER5L NUFIP1 COL1A1 ZNF362 WBP4 ZC3H15 RFC1 TMEM132C C5orf24 LXN CROT PTPRK RHOB RPL4 FAT4 NEDD8 MRPL33 FH CTSV PRKG1 ARFGEF1 TRABD SUB1 C12orf75 GPT EDN3 BRIX1 SMARCA5 RING1 PFDN1 FBLN1 PERP BMP4 THBS3 NR2F1 LAMTOR4 SAT1 ADGRL3 DDX39A TOB2 MECOM CXXC5 MAGED2 CEP162 ARF5 HIBCH OXCT1 PLTP ARHGAP5 TMA16 TRIM24 MSANTD3-TMEFF1 RAB8B HACD1 DOK5 EEF1G PDLIM1 CCDC186 MOSMO FMC1-LUC7L2 ATP5MC3 TMEM131L SOD1 KRT7 MEST PARK7 CHCHD10 SRI RBP1 CLEC3B NDUFS2 AZI2 RAB21 RALB RSRC2 PRDX3 COL13A1 DNAJC7 PSMC3 SMARCC1 CPD SSRP1 SKP1 TM4SF1 DDX5 GPC6 H1-2 MGST1 OCIAD1 SMARCAD1 EDNRB TFAP2A MAOA METTL9 CCDC80 NAXE TET1 JAG2 CASP8AP2 COL14A1 SCT GNB4 GTF2H5 PHAX PSMC5 NOC3L SUPT6H NDNF PPP1CC ERP29 TUBB4B CHCHD1 JAK1 DSP C3 IFT74 LTBP1 JUND KRT4 CRYAB CHD4 NCAPG LSM14A KLHDC2 ZFC3H1 PRKAR2B SLC16A1 THYN1 SLC39A6 TRIO CNPY2 SNRNP25 ENG AIFM1 RAN TIMM10 LPP MRPL39 PCBD2 NFKBIB TMEM176B FILIP1L CMBL FBN2 FLNA LLGL2 ATP5ME CAST FNBP1 MMP9 WDR82 SERPINH1 COXFA4 SLC4A1AP DST SLC3A2 FAM13C TOP2A SNW1 NHP2 FXYD1 RPL3 CST6 ALDH1A1 KRT19 FERMT2 S100A8 BTG2 RSBN1 RPS27A MRPS14 NDUFA9 RARRES2 PTGDS DDAH2 YTHDF2 AHI1 NUMA1 SLK NRBP1 TIMM17B RPL26L1 ASF1A COL1A2 MMADHC UFL1 DYNC1LI1 LSM8 COPS2 ITGB1 SLITRK6 EDIL3 CD81 LAMTOR2 REXO2 STAU1 RBX1 NDUFS5 THRAP3 HSPA6 PPIL4 MRPS15 SPPL2A ITIH5 WDR74 FOXF1 SMTN OGN PSMA5 ZNF711 IL6ST SPTBN1 RFC4 SF3B6 TP53I3 LONP1 SFRP1 PAWR MRPL22 EIF4E HSPA5 ZFAND5 MRPL55 SAE1 RPS8 BZW1 TRIM28 RPS5 ROCK2 STAG1 PGP ANTXR2 RAD21 RABEP1 HRAS PLCXD2 NCAM1 LLPH CLDN4 SOX2 ENPP2 EIF3J APC METTL26 H2AZ2 EIF4B STK17A NBEA MAN1A2 CCS ANKRD50 PDS5A REEP3 FZD2 NUF2 FGFR2 TCAF1 S100A10 CHD8 RIF1 NKAPD1 U2SURP BHLHE40 RPS18 DNAJA2 VPS36 ELF2 FIS1 ANKRD12 PRP4K PSMD4 PSMC4 MFAP2 ZNF24 PITPNB PNN PECAM1 PNKD CLK1 CALD1 BZW2 FBL COL17A1 HTATIP2 MRPL52 H1-3 ETFA NUDT14 TNS1 ATP5MC2 NUPR1 NENF EEF2 CPNE3 RDX AP2B1 ATP5PD DDIT3 CRYBG1 SAMM50 SMC1A ATP2B1 KIF5B ODC1 CIRBP SFRP2 PIERCE1 ZC3H13 SPATS2L GPX2 DSTN ITSN1 MAPK13 KIN NMRAL1 KMT2E MRPL24 UBE2B SOD2 SESTD1 SRSF11 CDH11 MCUB BTG3 DNAJC2 SRM PCM1 DLK2 SEL1L COL3A1 BLVRA DAB2 SRPK1 SPSB3 CTNNB1 MRPS23 SMCHD1 TMEM47 ACTG2 ACOT7 KLF5 CETN2 PRKAR2A SIPA1L1 TOX4 HACL1 CHID1 SF3B4 NF1 RBM8A DNPH1 UNC50 ATP2B4 PPIP5K2 IGF2BP2 CLCN3 FILIP1 PHF3 POLR2F BCLAF1 LAMA5 KLF13 TBCA TAF9 NOP53 FTH1 DPYSL3 VEGFA SKIL CAND1 ARF4 LSM4 TOX3 TMTC1 CEP350 NAP1L4 DARS1 LUC7L LSM2 BMS1 P4HB NOP16 PHGDH H2AC20 SHPRH SDF2L1 RPL36AL CTSL TCP1 HDLBP CETN3 PDIA3 CHD3 H3-3A GTF2I CNIH4 PHKG2 KHDRBS1 CFL1 USP8 PHPT1 SSR3 MRPL40 CALML4 RALA IFT27 CD9 NAPRT ZNF280D ZNF148 AHSG COL4A1 GPR87 RPL23 EIF4G2 TAF10 RAMP2 UBE2Q2 PRMT1 VPS28 LAMA2 ACBD3 CFAP97 ABHD11 FOXP2 TSHZ1 BRD10 DBP MVP PGD SH3BGRL3 TMF1 FNTA COMMD1 NUCB2 SPCS2 BAX CYTH2 RO60 MRPS26 S100A4 RPSA OXR1 CKS1B DBI LUM MSH6 DDX17 SETBP1 FAM114A1 MSMO1 MAGOH LYPD1 DYNLRB1 PLIN2 FKBP7 ATF3 COL6A2 TLN1 CEBPD DEK VDAC2 CEP170 PURA RNF20 NDUFS6 ETFB COL12A1 COL25A1 BAG6 RTRAF PPIG RAI14 PTPN11 EIF3E UPF2 TMA7 ATXN2 ARID5B NIPBL FAM133B ABHD14A FASTKD4 CCNL1 RPL32 TXNIP IGFBP7 RBM3 MACF1 PDE3A SNRPF FAP MGP RXYLT1 UBN1 SARNP PRPF8 MACROD1 RNASEH2C CCDC174 SREK1 TOB1 ARHGAP28 CALU MRPL14 MRPL17 MCRIP2 PTEN ASPN NR2F6 ACTG1 KIF1B PUM1 DOCK7 R3HDM1 LAMB2 HERC1 PLPP3 PCK2 PRXL2B CDKN1C HSPE1 GLS DDX39B NDUFS3 PDGFA KRTDAP RESF1 FEZ1 FAU RPN1 NRM UXT AOX1 MYH10 NSMCE4A WASF2 ABI3BP PLPP2 RPAP3 SNX2 MT-CO1 PNP DTX2 PEG10 PARP1 PDGFRA TM9SF3 IQGAP2 C19orf53 DDX3X NCBP3 WLS CTNNBL1 MRPL38 COX5A TMEM160 MACROH2A2 IGFBP6 RPL18A ARID4A TMEM131 SCARB2 SNRPC PIK3R1 CTDSPL2 RNF214 PPARG MBTPS1 PFKP PNISR ADD1 GABARAPL2 RABGGTB TAGLN SRPK2 APEH RYR2 CAP2 KATNA1 RPL24 MET UQCRB AHCY HELLS CAV1 MICOS13 PPP1R15A S100A12 SMARCD1 MRPS5 CSKMT FEZ2 LSM7 CENPW ERGIC2 KDR MSN CGGBP1 DYNLT1 APPL1 BRD8 COL4A2 NR2F2 BRWD1 NDUFB4 LRRFIP1 SPAG7 TPT1 NCOR1 AKAP12 NEXN P3H4 CDKN1A KIF3A NSMCE2 IFIH1 ELMO3 FKBP9 PBX1 CMC2 ETS1 NOP10 HDGFL3 SERPING1 CDKN2AIP PLVAP LYAR ZNF292 VWF DEGS1 RPL13 ERGIC3 SUDS3 NDUFA7 PCSK6 ENY2 TMPO UBE2S PTH1R MARK3 ENO1 PRTFDC1 C1R POSTN MT-ATP6 SAFB2 GADD45G GABARAP ETV1 PRDX5 PABPC1 ALDOA BPTF ZFYVE16 GADD45GIP1 ABRACL PTGR1 MMUT SAP18 CD109 SUPT5H IKBIP DCTPP1 GPC3 CBX1 RILPL2 CCN1 IFT57 ISCU PITX1 BCL7C COL11A1 TXNL1 MT-ND1 KARS1 TP53 ANK3 CRIP2 MDH2 MCL1 LAMA4 NRDC APOA1 ROMO1 CYBA PRRC2A GOLGB1 CPSF6 DNTTIP2 PTCH1 AKAP8L FN1 TXN FSCN1 SMARCA2 H2AJ STMP1 ADD3 MPND TMC6 COL8A1 PPP1R12A ARPC1B RBFOX2 EIF1B IGFBP5 SNX9 SMC2 CCND2 LDHA LRRC42 PSMA7 CBX3 UHRF1 IL1R2 MYEF2 PFDN6 TRPS1 FABP4 SPEN MMP2 CIB2 QARS1 XRCC5 CYSTM1 CREBRF SSB SNRPD3 PTGR3 PCMTD2 PPIH LRP6 MANF SWI5 FAF2 H2AC6 AREG FERMT1 PDIA6 SRPX2 KDM5B CHD9 VCAN ZYX ACAT1 FLOT1 EEF1D LYPD2 RPS6 ATXN7L3B IFT20 GLIPR2 RNF130 ATP5IF1 GPX8 CDK2AP2 EP300 EIF3H PEAK1 SGK1 CLTC FAM162A MT-ND2 TXN2 NELFE MRPS12 PDCD4 RHEB CBX5 CAPRIN1 DICER1 PTTG1IP NCK1 SEC63 NR3C1 RSF1 PHB2 NDUFB7 FDPS PALMD F2R HINT2 RPS20 RBM23 THAP12 METRNL DNAJC1 LGALS3 SLC26A2 RBP2 RPLP1 RBMS1 RASGEF1B BPNT1 USP1 HNRNPU VCL SETD5 TMEM14C TXNDC17 PRKAR1A ZFHX3 RPS12 TCF7L2 SH3GLB1 UBA52 EXOSC7 NIBAN1 PARD3 DNAJC10 BRD9 HDGF TFDP2 SPARCL1 CXCL12 ST13 MT-ND5 PHF6 PSMB1 ACTA2 SMC3 SELENBP1 MPZL2 HNRNPM LIMCH1 EEA1 RPL22 RBBP6 AP3B1 EPC1 PBRM1 ARMH4 CCDC112 APAF1 CCT3 ZFR DPM3 GADD45A PAK2 CARD11 RPL36 COL24A1 HMGN3 NT5DC2 PCF11 ZNF593 TOMM5 SLC2A3 RPL26 CCNI SPINK5 ANK2 TNFAIP8 MT-CO3 BBX NFU1 PPA1 MED1 TPM4 NSD3 DDX50 PPFIBP1 CASC3 SYNCRIP RPL14 DNAJB4 LY96 SDCBP GTF3C6 SNRPD1 PDZRN3 RANBP1 PSMB10 PTOV1 STAMBPL1 EGR1 KCNG2 PCCB MTARC2 ASPH DDX6 CD164 ZNF428 INKA1 EMP3 SSC5D ARPC4 TIPARP DNAJC8 PDCD7 KRT17 S100A11 TRMT112 PLEKHO1 NME1 ITGA4 HNRNPD NDUFS1 EIF3K ACIN1 MRPS11 SOCS3 DYNC1I2 COL18A1 ADIRF CES2 S100A16 PDE1A SRRT PRRC2C CCNL2 SNRPB2 SRP19 MRPL20 ZBTB7C RPL8 MGST2 MPC1 FNDC3A YLPM1 CRELD2 TCN2 SUPT3H PAF1 CLTB COL4A6 RPS11 ID4 RBM5 TP53BP1 EFEMP2 ISYNA1 CKB FMC1 URI1 MTCH2 DPT HNRNPH1 DLG1 HAND2 RGS2 CPNE2 TIMM8A MOCS2 CCDC117 STK3 USP16 MARCKS HMGB3 PFDN2 HOOK3 SNCAIP GPBP1 FMR1 USP14 TUFM CTCF CTNNAL1 NFIB DNAJB1 LAMA3 PSMB3 SENP6 ZNF462 PPP4R3B TCF12 SLC25A3 ME1 USP34 PAGR1 TERF2IP SRSF1 CCAR1 CDC123 CRABP2 PHIP ACAA2 NDUFV1 STMN1 POLR1H RAB25 TCEA3 TNKS2 EVI5 ING4 RNF19A ATP6V0E1 POLR2G ZFP36 REM1 PDAP1 RBM39 HSPA8 RNF19B RBM4 APP TOP2B EPB41 DHRS1 LUC7L3 COX6B1 SUPT16H THEM5 CWC15 ATOX1 ROBO2 NDUFAF3 ANO6 SP3 SERBP1 UBFD1 MATN2 GHITM VEGFB XRCC1 ZBTB7A HEBP1 REST HOXB7 IGF2 DLC1 COX8A UCP2 MT-CYB IK NOVA1 SMC4 RBP4 MAN1A1 IGFBP4 RBM26 DDX42 GPAA1 LUZP1 TBC1D12 ANKRD9 MT-ND4 FST RBBP7 SELENOM PAIP2 AHCYL2 AK2 KMT5B MAP1LC3A SFN COQ10B FOSB ACAP2 RBPJ MRPS16 KTN1 TSPO APOD SEC62 LTBP3 GNG2 CNBP PPP2R5E FAM204A RBM12B CAPRIN2 SLTM LRP1 CKAP5 POGLUT2 ARID4B SIRT1 MAP1LC3B MORF4L1 TRAF6 XPO1 DDX24 DYNC1H1 YPEL3 SPAG9 CD24 SRPRA ACTN1 ATP5F1D HSD17B2 CLINT1 DYNC2LI1 COL5A1 HSPH1 MRPS21 BCHE SERINC2 ZBTB16 HIKESHI UBAC1 FUOM LRRFIP2 PPP1R14A CUL3 RPL30 HIGD2A PLD3 SF3B2 DRAP1 PTS IDI1 ZMAT2 BRD2 MTPN ATP1A1 ID1 CSPP1 CDC42EP5 POP5 TCF4 C3orf38 CDC42BPA TAX1BP1 COMTD1 BUD23 COPB2 PSMD7 TADA2A PDLIM7 CSNK2A1 PHF5A DSG2 IDH1 MRPL50 SNUPN RPS21 MED13 PHF20L1 APLP2 HNRNPDL S100A13 DNMT1 ANKRD17 LRPPRC RPS26 ASH1L SPARC CCDC59 MRPL42 MDFIC SRSF6 RYK PPP1R9A STRN3 MDK CDC40 THBS1 BAIAP2L1 CDC5L TRIP11 PCYOX1 IRF1 TXNL4A ETHE1 MYH11 CSTB KIF26B KRT10 SMARCC2 MESD CIRSR HDGFL2 PLEKHH2 ERCC6L2 PPP4R2 LMAN1 SRSF3 JMJD1C GFPT1 MCM7 SEPTIN2 TENT5A DMAC1 RPP21 CANX PHF13 PPP2R3A MGA PRRC2B PDS5B HTATSF1 ANKRD13A PDZK1IP1 TP53BP2 DBN1 SPART LTBP4 VPS29 MZT2B MYBPC2 DHX29 RPS19BP1 CDH13 SMARCA1 MYO1B LAMC1 GOLGA4 PIK3C2A TUBA4A BLVRB S100A2 VBP1 SDR16C5 ATP5PF GNAI3 C1orf54 MIF MYL9 BAZ2B PJA2 CPE SEC11A UTP3 PET100 RASSF8 KRT18 THUMPD3 TMEM263 PSMB8 RAC1 B2M PPIB HES1 TSEN15 TDRD3 DCTN3 KAT6B CCDC88A CALM2 SEMA3A DDX46 KLC3 DESI2 SNX3 GALT SPAG1 ZNF106 EIF3L P4HA1 NOXA1 IGFBP2 CCL2 SPC24 SAV1 ETAA1 TARS1 NDUFS4 HMGCS2 UQCRFS1 EPHA1 CDC26 DNMT3A PSMA6 CHD6 MGST3 NUB1 ABHD16A ID3 CDC37L1 MFAP1 SUZ12 TPPP3 MYO9A PGM5 GRN GAMT EIF4G3 NDUFB5 OSTC CCDC171 RRAS MIX23 DCHS1 PHF14 CNTLN MTHFD1 OGA HECTD1 IFNGR2 MYC LSM1 CARS2 ENDOG MEIS1 HNRNPH3 PAPSS2 P4HA2 NECTIN3 HYPK POLR2K TIMM8B UBC ALAD RCN2 RNF169 NFKBIZ MRPS25 FIBP STX2 ZBTB20 TPM2 PDCD11 MPDZ UBL5 DHRS7 MRPL58 DHX15 EIF1AX SRGAP1 TVP23B MACC1 EIF3G TTC3 RPL27A CCSER2 DZIP3 LGALS1 VAPA ZNF644 NIN RABGEF1 HSPA4 PNRC1 NIFK RPL37 IMP4 CCT7 LAPTM4A GAPDH CFDP1 UQCRC1 CLTA ARL14EP GOLM1 HYCC1 MRPL43 COA8 PDGFRL ERBIN NGDN PPP1R14B FAT1 FOS WASF3 SERF2 NDUFA8 HAPLN1 HSDL2 RUVBL1 ASAH1 OLFML3 PTN CCT6A PLAU ETS2 KRT15 DDX21 ATP6V1G1 UQCC2 KIAA1217 NDUFA12 LMNB1 COL5A2 UFC1 RAMAC NDUFA13 RPL10 MRPL34 NFKBIA TOMM70 IQGAP1 ZBTB35 TSPAN31 NDUFB10 PRPF39 SERPINE2 SYTL1 IFI6 TGFBI MAPK1IP1L FUBP1 ARL1 FNBP1L RPL9 NME4 ITGA1 SQOR CLDN7 CCND1 RPL19 MND1 MYLK EIF3C TPM1 YWHAE PGK1 CALR ATP5F1C ITM2B ANAPC13 SLC25A4 MT-ND3 RNASEK CZIB SDF4 RPL27 SNRNP27 FXR1 CACYBP FBN1 ZEB2 JPT1 VNN2 KIF2A GPX4 SRSF10 GTF2A2 MRPL3 NKD1 CNTRL CARHSP1 MCM4 VIM TSFM EIF3F ANAPC2 NRP1 ROCK1 TPMT UTRN EPM2AIP1 PTP4A2 TBL1XR1 ELF3 VCAM1 TDG IDH3G HSD17B4 VPS35 EIF1 EIF2AK4 JUN PLK2 ZNF830 RASA1 TAP2 CTTNBP2 COQ7 PLEC SF3B1 GLRX5 RYBP H1-0 LEO1 CAMLG SEC31A RNF10 EIF3M FKBP11 MAGED1 ENPP3 LZIC ROBO1 ATP6V1E1 SCAND1 SESN3 FDX1 CCNG2 BOD1L1 PTPN13 SLIT3 PRDX4 GOLM2 MCM5 UQCRQ MRPL35 SMARCE1 RSU1 NUTF2 FGFR1 PSMA4 PLS3 CCNG1 PIEZO2 PLP2 ATIC GSN ABCC9 METAP2 REV3L SYNE1 TECR TRIP6 GPATCH8 LOX LPAR6 ARL2 GABARAPL1 GRTP1 ATP6V1B1 CLIC4 FGF2 MED29 SMAD5 MFAP5 COPZ2 COL4A5 CUL2 MPST SMG1 EIF3I PDLIM4 RAB32 TMSB10 AFDN CCPG1 HELZ RALY CREBBP CUX1 BTBD1 UBTF SVBP SAP30 ECM2 FKBP8 SGCE ABCC3 LSM5 GNG5 SULF1 AGFG1 ZC3H11A DNAJC19 CD200 OAZ1 FNBP4 NDUFA2 COX4I1 KLF6 MT1A ALYREF GMDS EIF4EBP1 CALCOCO2 DSEL RPS9 MRPS22 ITFG1 ADK GALNT1 ILK PKN2 DHX9 TRIM44 MTDH PSME1 BTG1 TSEN34 MICOS10 PKM PROS1 C14orf119 STAG2 MPHOSPH8 CSRP2 NID1 CYCS HERPUD1 POLR2H SFPQ CCT8 SURF1

Column: Supplemental_Tables.xlsx-Table_S14-Table_S14_Occurrence_of_up-regulated_differentially_expressed_genes_DEGs_at_different_timepoints_of_the_rumen_tissues_of_goats
Caption: d42, d49, d56, and d90 was dissected from sheep and goats (Supplemental Fig. S1A; **Supplemental Table S1**)
Genes (1754): SMC6 CSKMT RAC3 PRKAR2B LOXL1 CMBL DUSP12 ZBTB20 IKBIP UQCC2 DST IGFBP4 JUNB JMJD1C PPP4C RPL10 PHF20L1 NDUFC2 ARF5 ITGA6 RBPJ TOP2B IFT43 BANF1 UACA RAB32 DTYMK MT-CYB RPS27A DNAJC9 ST13 CCT5 COA1 ZBED5 SPINK5 PRDX4 SFN PPP1R35 IGF2BP2 POLR2G HIGD2A DOK5 GLS ELMO3 P4HB KRT15 ZDHHC4 DNTTIP2 ZEB2 TET1 ZFC3H1 AREG ANO6 SUPT16H TXNL1 SGCE TLN1 RAB21 GADD45G EGR1 MICOS13 BLVRB MFAP1 KLF5 NUCKS1 CETN3 FBP1 DLC1 DDAH2 RESF1 HERC1 N4BP1 BRD2 RAB25 RNASEK CKS1B NFKBIZ NME1 DNAJC8 COQ10B TAGLN MRPS23 CDC5L DSG2 RPS2 PCK2 GNB4 KDM5B FMR1 MRPS18C ATP5PF ITGB1 EGFR ISYNA1 ODC1 MGST2 PSMD8 ACOT7 COMMD1 RPLP1 ITGA1 XRCC5 HSPB1 MT-ND2 SEC11A BAZ1A PRDX1 ACTN4 ITSN1 DCTN3 RPL30 PSMB2 THEM5 CTCF FOSB RBM42 GJC1 SPATS2L PLEKHA3 EIF3F SPTBN1 FKBP7 SUZ12 MT-ND3 RPL28 ATP5MC2 CRYAB LSM5 ATXN7L3B PLTP HDGFL2 DBN1 EIF4B ROMO1 SMTN PHGDH NES PBRM1 ADD1 IFT20 HSP90AB1 SDF4 TRIM24 CUL3 OCIAD1 OSER1 ARHGAP29 MRPL12 RPS20 WDR74 VNN2 VIM CCNL1 ARHGAP28 KIF20B SCAF11 STX2 VEGFA ZNF24 SOX2 AK2 CUEDC2 LAMB1 CCDC112 RPL27 FAM204A RTF1 MAGOH HEATR6 COQ7 MDH1 FCGRT NUCB2 EIF3H CCND1 DYNLT3 SUB1 GPAA1 ANKRD13A TFAM TMEM50A RSF1 H1-0 MGA SENP6 TINAGL1 C5orf24 MMP23B YTHDF2 PSMB8 RBM27 ZFHX3 ANKRD12 S100A12 THRAP3 TPX2 PDAP1 RNH1 ILKAP LZIC YWHAE VPS36 SLC39A6 EIF3A TUBA4A PNISR SRI CAPN2 MARCKS ATP1B1 ETAA1 ATP5F1D MSH6 ATP6V0E1 COPZ2 TUFM EXOC5 MMUT CCDC117 PSMD1 DNAJB1 SNRPD3 CTSV MRPL42 HSD17B4 CCDC80 CCT8 SMC2 SYNE1 SRPK2 MRPL43 CHRAC1 DNAJA2 COL4A5 DESI2 COXFA4 LSM1 APP NOL7 UQCRH DSTN TPRG1L EIF3K SDCBP FBN2 HEBP1 EFR3A CTNNBL1 TP53I13 GAMT KIF2A TMEM126A PSMA5 COX4I1 RNF130 ACTR10 CD2BP2 RFC4 SLC4A1AP HYPK MEIS2 PTN CHCHD5 CFL1 SERBP1 RPS5 ING2 JPT1 GOLGB1 FNBP4 RGS2 IGFBP6 NEXN TXNIP MRPL20 MRPL52 S100A4 CEP170 SPARCL1 CBX1 PRPF39 CHD4 NENF SQOR MPHOSPH8 SPARC TCF12 CAV2 LAMA4 R3HDM1 CLDN4 PHACTR2 SLC26A2 CNOT10 JAK1 THYN1 MZT2B SPPL2A PITX1 NFU1 ZBTB35 PAWR VAPA FDX1 SYNE2 MIF QKI CRIP2 AGFG1 HIKESHI SFRP2 ACBD3 PGD ETS2 PPIG KMT5B NUTF2 SNRPC PSMB3 GRTP1 PLP2 DDX1 CPD DSC2 HMGB3 EEA1 UQCR10 RPS11 NDUFB4 FBP2 CCNG1 HNRNPU SNRPF PPP4R3B PARP1 MRPS5 TMEM238 KRTCAP2 MYCBP2 POGLUT2 GABARAPL2 HDAC2 SDE2 GNG5 PHF3 P3H4 FKBP8 BCL7C RBM26 SLC25A3 H2AC6 DNAJC19 GLG1 DPM3 BRD9 MGST3 PFDN2 ARPC5L SRP72 HNRNPAB POLR2H ECH1 HELLS KLF6 FEZ2 DNAJB4 OXR1 HOOK3 RASA1 RPL9 NT5DC2 TVP23B ANKRD9 ATF3 PHKG2 IFT74 SNW1 MCUB H2AJ NOP10 KRT5 ZFAND5 CNTRL ID4 PFDN5 RPL11 PRKAR1A ATP5ME TP53 IGFBP7 WBP4 RBPMS MRPL39 MCL1 NFKBIA TRA2B MTCH2 RPL29 NAA38 COPS2 CAP2 C3 GOLM2 DYNLT1 HRAS ATXN2 CALML4 NRDC HMGN3 MCM7 MDFIC PLD3 SDF2 SAFB2 VCL WDR82 SMARCAD1 CDKN1A SMCHD1 MT-ND6 BRD10 ATP1A1 ETFA FUBP1 KIF5B PTGR1 EIF5 HNRNPH3 HDGFL3 S100A10 CRELD2 FKBP9 ISCU PCM1 PNRC1 H3-3A RSRC2 CETN2 FNTA AFDN BARX2 DHX9 MRPS6 BTG2 NHP2 SPCS2 UBTF MYH10 UBA52 PSMA7 RTRAF SARNP PHB1 SEPTIN2 ABRACL MECOM CSRP2 VCAM1 ARL14EP SRRM2 LAMA5 WIPI2 ARL13B LRRCC1 PPIL4 TSFM NDUFV3 RARRES2 UNC50 CHD1 SKIL NDUFS6 EDN3 RASSF8 SESN3 RFC1 P4HA2 ARID4B GRN MOSPD3 PTP4A2 LDHA PGM3 ECRG4 GTF2H5 GTF2I TNNI3 CCS MRPL11 APC MPZL1 ZNF326 MGP LRPAP1 PCOLCE CALD1 BAMBI KLC3 ARHGAP10 NDUFS8 PKN2 NONO RABAC1 CNPY2 APEH BCLAF1 RAN EPC2 NME2 CDH13 ZFYVE16 MORF4L1 RALA ETHE1 ENO1 PGK1 RIF1 RPS18 CAPNS1 ATOX1 MLLT3 CLCA2 ITFG1 RGMB SMARCC2 IQGAP2 LYPD2 ETS1 KGD4 PSENEN GOLM1 TMEM176B NAA20 CTNNB1 CES2 RRBP1 EEF1G MCRIP2 SON RSU1 EIF5B LAMB2 UFL1 ARID4A NME4 GPX8 MT-CO2 COL16A1 MYC DDX39B PSMB10 MT-ND1 NDUFV1 RBBP6 DNAJC10 NBEAL1 ZNF292 PDLIM1 CD109 MSN AHSG CSNK2A1 ZMYM4 PPP1R12A CYC1 SUGT1 RPL37A SMARCA1 XPO1 TMF1 LLPH RAP1B MRPS22 APPL1 FAHD2A SAT1 PAGR1 MACROH2A1 CXXC5 P4HA1 NRP1 PTGR3 SF3B6 DDX18 CCT7 FBLN1 CCNI TSPO NDUFA10 RNF169 GLUD1 ELF2 ARL1 PSMA6 ROBO2 TIPARP ZC3H12A FAT1 RNF10 TOB2 NME3 PCBP2 UPF2 USE1 CTSC DDX5 ROBO1 SLC25A4 AKR1A1 BCAS2 BAG6 KRT10 HP1BP3 HNRNPDL CPXM1 MPC2 CCT6A MT-CO1 ATP6V1E1 PARK7 SRRM1 GAPDH STAU1 PGM5 JUND TMPO ZNF428 PAXBP1 ERP29 PNN PCBD2 FMC1 KRT18 TAX1BP3 BRIX1 UTRN DKC1 MYH9 FLNA TMSB10 ABHD14A GSTK1 YPEL3 FERMT2 DNAJC1 EIF4G3 SMARCA5 LTBP3 CFAP97 ABHD11 TPM2 CNTLN TRIR FTH1 NUFIP1 YY1 C11orf58 PLPP1 NR3C1 PPP1R14B PSMG1 DNMT3A FAU DNAJC21 MCM5 MAN1A1 MRPS11 CDKN1C COX7A1 MOCS2 ZBTB7A TUBA1A PGP SF3B1 SNRNP70 SELENOM PRDX2 KIDINS220 CDC37L1 EIF3L TKT WSB1 ADH5 PDLIM4 PIK3C2A RBP4 FNBP1L EIF3J RNF19B ACAP2 ATP5MC3 GADD45A DSCC1 PPP1R15A WASL FNBP1 UQCRC2 HK1 PRKAR2A RNASEH2C RPL4 RPL24 MRPL55 RIGI PSMC5 NGDN PCF11 VDAC1 ADD3 MRPS16 VBP1 OSTC COL3A1 DBI IER3 AMACR MAP1LC3A TARS1 KLF2 ZNF644 ANAPC13 ARGLU1 CAPRIN1 LAMTOR2 RBM8A NDUFB5 RPL37 FDPS VCP SNRPD1 COL8A1 RDX FBN1 CIB2 APOE PSMC1 MRPL17 PKM IGFBP5 NSD3 EGLN2 NIFK BZW1 EDNRA TAP2 SREK1 PDGFRA PSMD12 AHSA1 NOVA1 CHORDC1 CLTC FILIP1 CWC15 ECM1 ATAD2 COL6A2 DMAC1 THAP12 GPATCH8 TFDP2 TRIP11 AKAP8L PHF6 GTF2A2 QARS1 FGFR2 HSPA8 TIMP2 RHOD UQCRQ OGN TRMT112 METRNL DAPL1 CDC40 BTG3 HNRNPM CD63 TBL1XR1 CUX1 TMPRSS11A TXNL4A EIPR1 RBP1 STMP1 TAF9 HSP90AA1 ATP2B4 HNRNPA3 TOB1 LEO1 GOLIM4 MAP1B CCDC174 PLCXD2 TMEM147 POLR1D GNAS CREBRF EPB41 MRPL22 TXN MVP CARS2 IDH1 SERF2 PIERCE1 RBP2 ANTXR2 NIPBL EPM2AIP1 RAPGEF2 MATN2 EXOSC7 PEG10 RBM3 CD9 SSR4 AHCY ACIN1 CNN1 SHPRH SELENBP1 ERGIC3 PERP SLIRP ARL4A COA5 DBP PRXL2B EIF3M TNFAIP8 ARPC3 SRPK1 BCHE RAB34 ETFDH PSIP1 TRIP6 HDGF TST MESD ARPC5 RPL3 RGCC CEP350 SCARB2 SIRT1 SF3B2 PPM1G ROCK1 PRPF40A RBM5 PDIA3 PHF14 COL12A1 CARHSP1 CCDC88A LAPTM4A PFDN1 UBAC1 VPS26A COXFA4L3 UBXN1 BLTP1 KRR1 CCT3 AP3B1 PSMD13 RYBP PRPF8 AKIP1 LSM4 PPIP5K2 JAG2 TM9SF3 NR2F2 TAF10 IGF2 MET MPC1 SRP19 TMA7 LRRFIP2 TXNDC17 TIMP1 USP8 KTN1 RCN2 MYO1B CKS2 FMC1-LUC7L2 LMNA SEC31A RAMP2 ID2 PAFAH1B3 LUM CDC26 LRRFIP1 MAOA KRT19 CIRSR DRAP1 NFIX ZNF280D CST6 TES ECM2 NUPR1 ID3 DDX39A AIFM1 TCEA3 MDH2 PURA MACO1 FAM114A1 FLOT1 MMADHC TOMM70 HNRNPK THUMPD3 ATP5F1C DNAJC2 DNAJC7 CREBZF FBXO33 CYFIP1 SF3B4 MRPL33 HERPUD1 NDUFB10 CGGBP1 PDCD7 REEP3 TMEM131L SVBP PLEKHO1 LTBP4 NELFE CIRBP SARS1 SNRNP27 SPAG9 CAMLG SRPRA BUD31 PCSK6 VPS28 PSPC1 SNRNP200 KMT2E PPP2R5E SAP30 MDK RABGGTB ALAD TOX4 FUS CPE COL6A3 NAPRT COL4A1 ACTG2 FAM133B RPL18A VPS35 HDLBP XTBD1 CZIB CHD6 RABEP1 MIX23 NCBP2 ARF4 GPX1 CKB COX5A THUMPD1 KDM5A IMPDH2 BAZ2B MT-CO3 SCRG1 ZBTB7C PDIA6 TMED4 H2AZ1 MRPL24 EEF2 MCUR1 DEK SMARCD3 UBB SMC4 AHI1 PSMD4 NCOR1 RPL18 COL5A2 FAM107B CAMK2D CDKN2AIP GOLGA4 EIF4E PPP4R2 HPF1 SELENOW GLT8D1 IER5L STAG2 LUC7L COL1A2 MRPL27 USP16 MT-ND5 TPMT TUT4 MRPL3 MRPS21 RPL22 ACAA2 NDUFS7 GPX4 RHOB MND1 RPS8 BRWD1 IFNGR2 DCN SSR3 POLR1F LPAR6 PDZK1IP1 SNRPB HYCC1 MEIS1 GPX2 PPIA PHIP PSMA4 DYNC1LI1 PIGP RNF7 DNAJC3 CST3 UBL5 ENY2 PSMC4 TRIM28 SERPINB1 SMC3 STK17A CCPG1 NDUFA11 TMA16 EVI5 CEP162 EIF1B NDUFA8 CCAR1 ACTG1 DDX6 FER TMEM263 MACROD1 IQGAP1 NDUFA13 MAP1LC3B CNIH4 EIF4A3 RPS6 ACTA2 ZC3H11A MRPL58 GNG2 NUDT14 EP300 ITIH5 MT-ND4 RBMS1 HYI LAMA2 ASPH SMARCC1 LAMC1 EIF4EBP1 YWHAB TMEM14C FOS MTX1 FERMT1 UFC1 HINT2 SSR2 SLC39A10 FABP4 UGT1A1 FAM162A PLEC UQCRC1 ZC3H15 STRN3 EPCAM PRRC2C C19orf53 CLTB IGFBP2 FEZ1 LGALS1 PCBD1 NBEA DAB2 NDUFS4 DLK2 HNRNPD CACYBP RERE LAMA3 SH3BGRL3 COX6B1 SMAD5 PRP4K TTC3 RPLP0 ASAH1 SLC2A3 POLR2L NDUFB7 FGFR1 HNRNPH1 SNRPG CCDC186 MYL6B TAX1BP1 NDUFA2 MAP1A EIF4G2 NOP16 UTP3 TERF2IP HTATSF1 DHRS7 RPL27A S100A11 PRDX3 SEC62 DYNC1H1 PRDX5 BBX LGALS3 PTPN11 NSD1 POLR2K METTL9 MLLT10 IL6ST AP1M2 REST FKBP11 BUD23 SUMO1 PTPN13 TMEM208 SCAND1 CITED2 TFAP2A ACAT1 CREBBP CCDC59 SWI5 TPR ADGRL2 ITM2B SSRP1 CLTA UBE2S P3H3 TCF4 U2SURP ARHGAP42 CBX5 ATP5F1B LRIG1 PARD3 BTG1 ATP5IF1 PPP2R3A TMEM131 SEPTIN7 MRPL50 SYNCRIP SRRT ZSWIM6 SPSB3 METAP2 CD81 PNKD NFE2L2 COPB2 RBM23 SMARCD1 PSME2 GPBP1 PITPNB LUZP1 CD24 BHLHE40 PPIB KIF3A TCOF1 RING1 PTMA LY96 TLN2 NOP53 ERH NFIB S100A2 NF1 ESF1 ADAMTS1 POLR2F DDX21 PRRC2B ZNF622 RPL26 ARCN1 TMEM165 RAD21 VKORC1 LSM2 DPT UBE2Q2 SKP1 RALY TRPS1 CDC42EP5 SRSF10 PLK2 RBX1 VDAC2 KRTDAP HSPA4 NDUFV2 TOP2A REM1 ENDOG CSPP1 PMP22 OSBPL1A DDX42 RPL36 UBN1 CLEC3B ALDOA KDM1A PDS5A PPARG RPAP3 MAN1A2 H1-2 SERPINH1 CCN1 SH3GLB1 CHCHD1 NAXE KIAA1217 PIK3R1 PLPP3 RUVBL1 PHF5A DDX46 PTGS2 PDE5A CPNE3 CALM2 CRYBG1 NRBP1 ARL3 FBL PLIN2 RPS10 ANKRD50 RPL31 RPSA SPTAN1 MBTPS1 POP5 PGLS C1R GLRX LIMA1 MED29 PTGDS IMP4 RPL8 RPL32 RPL26L1 MACF1 RPS26 MYL6 BOD1L1 NICOL1 TMTC1 RPL13 LSM14A NCK1 FIS1 SURF1 ROCK2 PAM SNTB2 DDOST NIT2 ALYREF SAP18 PTS PRRC2A CADM1 LMAN1 MRPS26 PDLIM3 CHCHD10 KATNA1 PLAC9 HSD17B2 CLIC1 CAVIN3 POSTN RBM39 NDUFB9 SNX9 TCF7L2 EIF1 MGST1 ENPP2 GFPT1 PTPRA HSPA1A ID1 HACD1 PSMD7 DECR1 PNP LRP1 NDUFS2 MTPN MT-ATP6 EPAS1 CTNNAL1 SOD2 REXO2 SIVA1 RPS21 S100A8 VEGFB PDLIM7 ERGIC2 CHMP2A SPAG7 SMG1 HSPA5 TSPAN31 CYCS KRT17 MAPK13 SPART FKBP4 HIBCH ATP5PO ZNF462 CSTB RPL19 AP2B1 SNRNP25 ACAA1 USP34 RPL36AL DNPH1 KHDRBS1 ATP23 HSDL2 ARPC1B AFF4 ERBIN COX8A STK3 BBLN UCP2 SUPT5H NR2F6 FXYD1 ATP6V0B CYBA KLHDC2 SVIL LUC7L3 EIF3D TPPP3 CDK2AP2 NDUFS5 ETFB PSME1 LSM7 NCOA7 YWHAG CFDP1 PPIH MTDH EIF2AK4 CKAP4 JUN DHX29 RPS19BP1 DLG1 SOX4 EMP3 DYNLRB1 STAMBPL1 TPM1 MAPK1IP1L SRSF11 KAT6B EIF3C SMC1A CDC42BPA RAB2A DYNC1I2 PFDN6 IFT57 DEGS1 MRPL51 PCYOX1 NFKBIB IGFBP3 GSN PAK2 RHEB GALNT1 CHD3 PTOV1 GLIPR2 CLK1 ASH1L ZC3H13 RTN3 TIMM10 HES1 CREM PPP1CC CALR MRPS15 AZI2 RBM25 COL18A1 EEF1D MRPS25 PTEN ACTB LAMTOR4 CSNK1G3 TRAF6 EDF1 AZIN1 ANAPC11 ME1 USP1 SLK NUDC THRA SOD1 PTTG1IP RPS9 ARHGAP12 S100A16 PPP1R14A DCTN2 RAB14 RPL7A CCND2 PSMG4 PHPT1 FXR1 TXN2 APOOL CMC2 ATIC TIMM17B THBS4 GSPT1 SPON2 CXCL14 ANAPC2 HECTD1 PUM1 NDUFA9 CALCOCO2 SRSF7 PHB2 CANX RALB TANC1 CPSF6 TOMM5 CBX3 COPB1 PDCD11 ARHGAP5 NDUFA12 VIRMA RTN4 PET100 RNF19A SERP1 HADHA ALKBH7 COMTD1 DDX3X PAIP2 SMARCE1 DCTPP1 UTP6 RPL35 TENT5A SMARCA2 ZNF362 DDIT3 LSM8 DLK1 KLF11 XRN1 COL14A1 PDS5B CCDC28B ELF3 MCEE ALDH1A1 HSPA6 CHID1 S100A13 FN1 SPC24 FNDC3B ATP2B1 REV3L ZYX SFPQ LIFR PCMTD2 UQCRB HSPE1 TCF7L1 COL4A6 TMC6 COL4A2 H2AZ2 UBFD1 CFAP36 NCAPG MRPL35 CUTA DNMT1 ZEB1 RPL23 ATP6V1G1 TCF21 TIMM8B TNS1 KIF1B EPC1 COL1A1 GNG11 ADIRF SNRPN IFT27 SAMM50 SUCLG1 FILIP1L MYLK ATF4 MICOS10 CYSTM1 BPNT1 URI1 SFRP1 GNAI3 AKAP12 COL17A1 MRPS12 SEPTIN11 UQCRFS1 TUBB4B LMNB1 POLB UBC NUB1 FAF2 KLF13 B2M NRM SNX6 ATP5PD TAF7 FST MPST SPTLC2 PRTFDC1 LRP6 CLDN7 VPS29 IRF1 RHOA DDX17 RBM4 GALT RILPL2 PABPC1 DHX36 ABHD16A ACSL3 IFI6 RPP21 HSP90B1 KRT7 ARID5B FNDC3A CAST BPTF BZW2 NEDD8 DOCK7 TSEN34 RSBN1 GHITM TPT1 SLC16A1 H2AC20 H1-4 GSTM3 OAZ1 FAT4 ZFR RANBP1 NDUFA7 PALMD OGA GNB1L ATP6V1F TP53BP1 GLRX5 GABARAPL1 SRSF3 XRCC1 HELZ CNBP POLR3K EIF3I NDUFB2 TMEM160 PSMC3 YTHDC1 CXADR CHD9 ACSF2 BRI3 F2R HNRNPA2B1 CWC27 APLP2 IRX3 SNRPB2 MANF NDUFA6 SNX3 PCCB ARPC4 TCEA2 ANXA1 MAGED2 ABCC3 BAIAP2L1 G3BP2 GADD45GIP1 SLTM PDGFA LPP EIF3G RAB8B RBFOX2 CEBPD WASF2 UBE2B RAC1 OSBPL8 MPND HSPH1 MED13 EPRS1 EIF1AX TBCA SEL1L ZNF580 INKA1 USP14 KARS1 SNX2 RPS12 EFEMP2 HNRNPA1 TSHZ1 DDX24 ACTN1 SSB MRPS14 TMEM47 FSTL1 ILK TFF3 EIF3E PRMT1 DCHS1 MRPL40 SEC63 CDH11 ARL2 PPFIBP1 PLEKHA5 COL5A1 PAF1 SERPINF1 CCSER2 SVEP1 DSP ATP5F1A ZNF106 TALDO1 PRDX6 CA1 TPM4 SSBP4 RACK1 CYTH2 IK RETREG1 NDUFAB1 RPL14 TCP1 HS3ST6 WDR83OS VCAN APRT
